Source: Rummagene, which extracts columns of genes from supplementary tables. Genes are given as human symbols even where the study used another organism, and not in the table's order.

Genes (5): PTCH1 CDC123 TMEM163 FAM13A HHIP
Column: 12931_2016_410_MOESM8_ESM.xlsx-Sheet1-Top_5_genes_SNP_s_linked_to_lung_function_LD_R2_over_0_8_and_blood_eQTL_with_FDR_0_5; 12931_2016_410_MOESM9_ESM.xlsx-Sheet1-Gene

Genes (5): MGAT5 NEFH MCM9 CCNT2 PTCH1
Column: 12931_2016_410_MOESM8_ESM.xlsx-Sheet1-Unnamed_14

Genes (53): ADGRG6 NOTCH4 RARB TSPYL4 MFAP2 SPATA9 LRMDA WWOX PTCH1 ZKSCAN3 TNS1 BCL2 HSD17B12 HDAC4 KCNE2 ADAM19 AGER SERPINA1 NAT2 THSD4 NPNT CNTN5 PID1 ARMC2 NCR3 PDE4D CFDP1 TRPV4 ABCC1 ADCY2 PRDM11 MMP15 INTS12 HTR4 CCDC38 HHIP ESR1 DAAM2 CDC123 AIF1 MTHFD1L MECOM RHBDD1 EFEMP1 LRP1 FAM13A BMP6 TMEM163 KCNJ2 MACROD2 TGFB2 CD22 GSTCD
Column: 12931_2016_410_MOESM2_ESM.xlsx-Sheet1-Gene_name; 12931_2016_410_MOESM1_ESM.xlsx-Sheet1-Gene

Genes (28): MTHFD1L THSD4 AGER ARMC2 DAAM2 MECOM TMEM163 FAM13A BMP6 ADAM19 NPNT PDE4D TSPYL4 ESR1 HTR4 LRMDA PRDM11 PTCH1 HHIP BCL2 RARB AIF1 NOTCH4 WWOX GSTCD TNS1 CDC123 ADGRG6
Column: 12931_2016_410_MOESM4_ESM.docx-0-Gene

Paper: PMC4966770
